Paper: PMC5771096
Source: Rummagene, which extracts columns of genes from supplementary tables. Genes are given as human symbols even where the study used another organism, and not in the table's order.

Column: thnov08p0815.nxml--Markers
Genes (6): ANPEP, CD34, CD44, CSPG4, ITGB1, POU5F1
